Paper: PMC6418134
Source: Rummagene, which extracts columns of genes from supplementary tables. Genes are given as human symbols even where the study used another organism, and not in the table's order.

Column: 41598_2019_Article_40826.nxml--Gene
Caption: TCGA-BRCA gene expression data sets representing 1,215 tumors (Supplementary Fig. 1). DMFS (n = **6**)  Multivariable Cox Proportional-Hazards Regression Models of immunoglobulin-related genes and node status on RFS and DMFS using TGCA-BRCA data setsTNBC = 0BIGDCC3IGJIGSF22IGSF6IGSF9IGSF9BIGSF3
Genes (7): IGDCC3, IGSF22, IGSF3, IGSF6, IGSF9, IGSF9B, JCHAIN

Column: 41598_2019_40826_MOESM1_ESM.docx-3-Gene_Symbol
Caption: in a larger BC data set, we used TCGA-BRCA gene expression data sets representing **1**  SUPPLEMENTARY INFORMATION
Genes (91): AACS, ABCC1, ADIPOQ, ADM, AGO2, AGPAT2, AP2A2, AQP1, ARMC8, ASPM, AURKA, AXL, BCAN, BTBD3, BTG2, BUB1B, CACYBP, CCL21, CCNB1, CDCA3, CDKN3, CENPU, CEP55, CHPF, CNIH4, CPOX, CPSF6, DEAF1, DPP3, DPY19L4, DTX3, EEF1E1, EIF4E, EMC6, FADD, FBLN5, GLRX2, GMNN, GPR27, GPSM2, HIPK2, HLA-DQB1, HMMR, HSPB6, KIF11, KIF20A, KIF4A, LARP4, LARS2, LMCD1, LMNB1, LST1, LYL1, MAD2L1, ME1, MELK, MLIP, MRPS17, MTERF3, NETO2, PARG, PARP3, PCLAF, PLK1, PLOD2, PMM2, POLD3, PRC1, PTPRN2, RACGAP1, RAD54B, RCN2, RFC4, RORC, SDS, SEC24A, SIPA1, SLC25A32, SLIT2, SMC1A, STK3, TBK1, TDG, TMEM70, TNFRSF25, TOP2A, TPSAB1, VPS13B, VRK2, ZFP36L2, ZNF468
